Paper: PMC4215588
Source: Rummagene, which extracts columns of genes from supplementary tables. Genes are given as human symbols even where the study used another organism, and not in the table's order.

Column: ijo-45-06-2208.nxml--Unnamed_1
Caption: factors, growth factor receptors, oncogenes, tumor suppressor genes, glucose transporters and cytoskeletal genes (36,53–73) (**Table V**)  Microarray data and tumor gene expression profilesGene namePROM1LAMC1MMP7HRASMAPK4MAPK14BMP1BMP6BMP7PRKCATTBKSLC5A1DNMT1CDKN2A/p16CCND2FGFR1PRKCDBPCDK5POLR1CFUT3CEACAM5CEACAM6CEACAM7ALDH1B1ANGPTL2ITGB1/CD29HIST1H2BNH2AFB3
Genes (26): ANGPTL2, CDK5, CCND2, SLC5A1, BMP7, PRKCA, DNMT1, POLR1C, CEACAM7, CAVIN3, H2BC15, BMP1, MAPK14, FUT3, HRAS, MMP7, TTBK2, MAPK4, ALDH1B1, LAMC1, CEACAM6, PROM1, BMP6, CEACAM5, FGFR1, H2AB3
